Paper: PMC12714888
Source: Rummagene, which extracts columns of genes from supplementary tables. Genes are given as human symbols even where the study used another organism, and not in the table's order.

Column: Table1.docx-1-Gene
Genes (8): ADAMTS4, ADAMTS5, BAX, BCL2, COL10A1, COL2A1, DNMT1, RUNX2
